Paper: PMC10794011
Gene lists read by software from the paper's tables and supplementary files (Rummagene). Names were converted to human gene symbols, whatever the organism studied; row order is not kept.

Column: CAC2-44-76-s001.docx-3-Gene_name
Genes (47): ACTR1A, AHSA1, ALAD, ATP5ME, ATP6V0A1, BTBD10, CDK5RAP1, CENATAC, CERS2, CTNNA1, DENND2B, DHX9, EML4, FLII, GGH, HEXB, HSD17B4, HSP90B1, INF2, INO80, ITSN1, KCTD9, LHFPL2, LYPLA1, MYO10, NADSYN1, NPIPB4, NSD2, NUDCD3, PCNX3, PLEKHA7, RABL6, RNF123, RPL41, RPS10, SLC2A3, SUPT6H, TCEA1, TRAPPC12, TTC7A, UBXN1, UIMC1, USP14, VPS25, WRN, WWP2, ZC3H11A

Column: CAC2-44-76-s001.docx-4-Gene_name
Genes (25): ALAD, BTBD10, CDK5RAP1, CERS2, CTNNA1, DENND2B, DHX9, EML4, GGH, ITSN1, KCTD9, LHFPL2, LYPLA1, NPIPB4, NSD2, NUDCD3, RABL6, RNF123, RPS10, SLC2A3, SUPT6H, TCEA1, USP14, VPS25, WWP2

Column: CAC2-44-76-s001.docx-8-Protein
Genes (15): ACTC1, ALB, APOA1, C3, DSP, FLG2, HP, KRT1, KRT10, KRT2, KRT5, KRT77, KRT9, SBSN, STAT3
